Paper: PMC5993784 (part 2 of 2)
Gene lists read by software from the paper's tables and supplementary files (Rummagene). Names were converted to human gene symbols, whatever the organism studied; row order is not kept.

Column: 41598_2018_27078_MOESM6_ESM.xlsx-8miRNAs_Diana-Gene_Ensembl_id
Caption: by western blot, microarray, and next-generation sequencing experiments. For the eight DE miRNA identified (let-7f-**5**)  Additional File 5
Genes (816): BMP5, SLC5A5, LDLR, SOS2, CPSF6, PTEN, KDM6A, PPP2R5D, UBE2Z, NRAS, HLA-A, CBL, STK11, RANBP2, RPS6KA6, RPS6KB1, PKMYT1, RNF41, PRKCSH, FKBP4, PTGS2, NUP160, CTNNA1, ATP6AP1, UBE3C, EGLN3, TBPL1, H4C11, HDAC2, PRKAA1, INSR, UQCRQ, SIRT1, EPHA7, HSP90AA1, REL, GNG12, BMP8B, PABPC4, RAPGEF1, HOMER2, GRK6, SLC2A1, TNFRSF10B, SEC24A, PBX1, LDB1, HLA-DPA1, SS18, E2F3, SEPTIN11, AFF1, RASA2, LIF, PDCD4, COL4A3, PRKAG1, ETV1, PARD6B, TCF7L2, FLNB, ATP6V1H, SMAD2, XPOT, PRKDC, SMAD3, IL6R, UBQLN1, PABPC3, ROCK2, PPP2R1A, CCN2, UBE2B, ATF4, PDPK1, GNAQ, ARPC1B, EEA1, GALNT7, MOB1B, H2BC13, LLGL1, SSX2IP, ZMAT3, RBL1, GBF1, PGAP1, POLR2D, KAT2B, CYFIP2, UBE2Q2, H2BC8, LTBR, POC1B-GALNT4, CREB5, CSF1, VCL, MCM6, RFX5, ALYREF, FXR1, MAPK9, KMT2A, CDKN1B, KLF4, H4C8, AURKA, GNAI3, CDC20, CCNG2, PRLR, SEPTIN8, CASP10, DOT1L, CTBP1, CALM1, AKT3, CDKN1A, UQCRC2, VHL, YES1, PCYT1A, YWHAZ, EHD4, UBE4B, TFRC, STAT3, PER1, MAPK8, PPP1CA, ARHGEF12, RAB4A, PHLPP2, BMP2, PELO, ATR, JAK1, UBE2C, ATP2B1, ARPC4, NUP58, GABBR1, DUSP7, KMT5C, FN1, TRAF6, ICAM1, KRAS, COL5A1, H3C15, HOXD10, SRSF1, ACTN4, RPN2, MDM4, YWHAQ, SIN3A, DAPK3, RUNX1, CCND1, CREB3L2, ATF3, FGFR1, TAB2, CLTB, DPYSL2, ATP5PO, BCAT2, PIP4K2C, COL1A2, MET, CUL7, CSNK1D, PFKP, MID1, FARP2, POLE3, APAF1, ITPR2, NCOR2, RPS6KB2, AFDN, DUSP6, PCGF5, RABEP1, VAC14, TGFBR2, LATS1, NCOR1, UBE2W, ATF6B, RAB11FIP2, H4C16, NFKB1, IGF1R, SEPTIN9, MYBL1, MAP3K2, THBS2, CAV1, YWHAG, PLK2, SEC24C, GAB1, PABPN1, EFNB2, ARHGAP10, MED17, UBE4A, CTNNB1, SAE1, KMT2B, BCL6, CSNK2A1, CSNK1A1, NUP210, RORA, RAP1B, MCM3, PRKX, FOS, PSMD3, TRIP10, MMP9, HNRNPUL1, TFG, PTPN6, ARHGEF7, PTPN1, SLC44A1, RAP1A, PFKM, PABPC4L, FRMD6, PFN2, BDKRB2, NOTCH2, SSH1, PIK3R1, PLXNA1, CALM3, ADCY9, EIF2S1, ST6GALNAC6, PRKACB, UTY, CASP3, RORC, PFKFB2, COL1A1, RASSF5, NPLOC4, PHLPP1, AKT2, ADCY7, SLC16A10, ACSL4, FLNC, PXN, PIAS2, SOCS1, GIT2, SGO1, DDX3X, BMPR2, PPARA, RAB11A, ANAPC11, PAX3, INPP5D, CSNK1E, SLC38A1, EIF2AK4, CASC3, EP300, CYC1, CERS6, NCKAP1, GYS1, PPP2R5E, ARF1, CDC25A, COX8A, FGF5, MAP3K1, VPS37B, MED14, ACTB, EZR, PTK2, RCHY1, RPS6KA3, BRAF, YWHAE, SEL1L, CALR, NSD1, IGF2, LTBP1, SEPTIN3, EIF4E2, PPP2R5A, ORC2, STAMBP, PTCH1, MKNK2, SHISA5, DROSHA, CRTC2, MYCN, LAMC1, PABPC1, SEMA7A, HSPH1, ELMO2, RAPGEF2, IRF3, WASL, UBE2S, FZD4, HMGA2, GNAS, SRPK1, EFNA3, ERO1A, RORB, PSMC4, TCF3, LAMTOR5, UBE2J1, DUSP16, CD2AP, CCNB1, DNAH1, L1CAM, ITGB2, PMAIP1, NUDT21, COL4A5, MAPK1, SPP1, PCGF2, ERBB4, MBTPS2, VPS25, UQCRH, TBX3, CDC27, LRP6, CRLS1, ROBO1, CHD4, THRA, TNFSF10, SESN1, LPAR1, GALNT1, KMT5B, KLHL9, ARPC2, FOXO1, KIDINS220, DYNC1H1, MAPK3, FER, PIP4K2A, CCNE2, RDX, MED13, PRKAB2, EFNA1, FZD6, HSD17B2, KCNJ6, IRAK1, HSP90B1, ATP1B1, APPL1, PPP1R3B, PBX3, JUN, PPP2R2B, CAV2, HDAC10, PSD3, PTTG1, MAP3K7, MTHFD1, PRKCE, NCOA3, PPP3R1, LIMK2, RAN, VAV2, TLR2, DUSP2, AJUBA, WDR82, PPP1R12A, SH3GLB1, XPO1, NECTIN2, SOCS6, RSAD2, ITGAV, TP53, DUSP1, PSMC1, GNG5, OS9, GTF2E1, S1PR1, ALDH9A1, EI24, ZFYVE9, NFATC3, H2BC5, VAV3, GART, TPM1, MEN1, CXCL12, UBR4, RNASEL, VANGL1, MAPK13, UBE2A, LAMC3, ENAH, CSTF3, SH2B1, NLGN1, MED13L, COL4A1, SGPP1, SCD, LAMC2, BCAR1, PPP2R5C, RBSN, ALDH7A1, IFNAR1, POLR2A, ITGB3, ESR1, TSC2, CUL2, HOXA9, SMAD6, DUSP4, FBXO6, COL6A6, DEGS1, MAP4K3, SGMS1, EIF4A3, RASA1, RCAN1, PRKACA, HSPA1A, UBE2E1, LYL1, DNAJA2, CCR5, SERPINE1, UBB, CYTH1, SMC1A, CDC25B, PARVB, DDX5, SP1, FADD, POLR3D, SMAD7, PLPP1, PIK3CD, TYK2, SEC63, SMG7, FBXW7, LIMD1, EDEM2, NLK, ANAPC13, NPAS2, CSTF2, HUWE1, DNM3, AGAP1, RB1, TAOK1, ASAP1, IRF1, HERC2, ADRB2, REST, FZD3, CPEB4, ASH1L, SLIT2, RICTOR, BIRC5, RRM2, UQCR10, HERC1, RAC1, GRB2, AGFG1, MTOR, E2F4, CDK4, AMOT, SPINT1, CDK1, XIAP, CISH, FLI1, EEF2, SLC25A5, ARPC5, CDK6, SEPTIN2, COL4A2, BCL2A1, MLH1, STAT5B, H3C4, CAMK2D, JARID2, TCF7L1, TRIM32, GABRB3, MYL12A, EGFR, SLK, ACTG1, MED12, EIF4EBP1, CD86, BIRC2, H4C3, CUL5, SCD5, GSPT1, ARFGEF1, FBXL3, RHOA, IRS1, PPP2CA, DLG1, PRICKLE2, PAK2, EPAS1, CD80, ARHGAP35, EIF2AK1, LYN, ITCH, CUL3, GNB1, RRAGA, SMAP1, PIAS4, VEGFA, IGFBP3, WNT9A, CDC42, AP2A1, SOCS5, ATP2A2, ARHGAP5, HSPG2, CAPN2, E2F5, PIK3R2, IRF9, THBS1, WNT5A, BCL2L11, DUSP5, KMT2C, PTPN11, CRK, SLC22A3, HIF1A, ZFHX3, IRF7, ARPC1A, TJP1, PPP3CB, PSMD11, HSPA8, GNA13, BRCA2, RNPS1, SKP2, CCNT2, CCND2, CASP8, PYCR2, GSK3B, CANX, PLCB3, ACSL3, CCNA2, CDK2, KMT2D, EPHA4, TIMP3, H3C12, CRY2, POLE, MAP2K4, ATF2, COL27A1, NUP42, CCND3, COL3A1, PDGFB, CFL2, NDC1, RYR2, SETD7, SMAD4, SEMA4C, DIAPH1, NR4A1, GNA12, RRAGD, SGMS2, RBPJ, CXCL8, PFKFB3, STK4, LAMA4, YWHAB, NDUFV3, TBK1, SYMPK, MAD2L1, KSR1, POLR3A, EPHB4, ATP1A1, MYH10, EHMT1, AP2S1, WASF3, MDM2, PREB, PAPOLG, FRS2, LIMK1, PTPRJ, H3C14, CRY1, FZD2, MCL1, CAB39, CHUK, SESN3, EHMT2, DNM2, DERL1, SOX2, SMAD5, SND1, LAMA3, PSMD12, CCNE1, ATP5F1B, TMPRSS2, ULK1, HSPA1B, IFNAR2, MSH6, TGFBR1, SESN2, SUV39H2, SH2B3, SSH2, PAPOLA, AKT1, ABI2, TP53INP1, SGPL1, PRKAA2, VPS36, DNAJB11, ESPL1, SETD1A, RPS6KA5, WEE1, CRKL, BIRC3, CCNG1, UBE2D3, GTF2H3, PLCB4, RBL2, CUL1, TPR, PPP1CC, MAP3K5, CCNB2, CLTC, MAX, EDEM3, IFIT1, EHHADH, CHKA, MOB1A, TG, SETD1B, GLI2, BCL2, ARNT2, PPP1R12B, H3C13, STAT1, TLN1, ABL1, CD81, SEMA6D, FLNA, NUP214, CKAP4, CREBBP, USP7, CD40LG, IRS2, ATP1B3, PPIL2, ECHS1, BAMBI, NSD2, CHD8, MMP2, WASF2, DAPK1, IRAK2, RPS6KA2, KLC1, GOLPH3, EGLN2, HLA-C, ELK4, SOCS7, CPSF1, NEDD4L, TSC1, PARD3, SKIL, FAS, POLR2E, PPIF, CLOCK, YOD1, PKN2, SLC16A2, DDOST, PRKAR1A, SEMA4B, KLF3, YAP1, HSPB2, NSMAF, ETF1, KMT2E, PLK1, KAT2A, PRICKLE1, CDC23, PRNP, TLR4, MAVS, ETS1, PIK3R3, EIF3E, NCOA1, MYC, SRF, MSI2, E2F1, EGR1, PLCG1, PRKAR2B, UBE2G2, MAPK7, ITGB1, PIK3CA, TRRAP, DDX39B, SEMA6A, PPP2R2A, MED12L, CDKN2C, ETS2, FASN, ITGB8, GRK2, JMJD1C, NDUFA3, BCL2L1, EIF4G2, STRAP, TEAD1, BTRC, DUSP10, HTT, SDC2, RAB14, NRP1, GTF2B, GNAI2

Column: 41598_2018_27078_MOESM6_ESM.xlsx-count_targets-gene_name
Caption: by western blot, microarray, and next-generation sequencing experiments. For the eight DE miRNA identified (let-7f-**5**)  Additional File 5
Genes (816): SKP2, FN1, PSD3, HSPH1, RRAGA, GNG5, ARNT2, RANBP2, ABI2, MAPK7, CD86, SGMS1, MAVS, EDEM3, RAPGEF2, LAMC1, SS18, RFX5, PFKFB3, FOS, CASC3, FBXO6, DAPK1, PPP2R5D, HNRNPUL1, ADCY9, AFDN, PRKAR1A, CTNNB1, RSAD2, CHUK, RAB11FIP2, AGAP1, CUL2, ATF6B, NSMAF, GTF2H3, AP2S1, LAMA4, CFL2, PTCH1, COL6A6, KMT2E, CCNA2, PLCG1, ACSL4, MOB1A, BCL2L1, PPIL2, MID1, CDC42, RYR2, CDK4, SOX2, RPS6KB1, PPARA, ICAM1, MAPK1, LAMTOR5, CCND1, PARD6B, EIF4E2, PELO, TRAF6, ASAP1, PPP1CC, MED12L, ITCH, NEDD4L, TP53, IGF2, WASF3, SRF, PTPN11, CTNNA1, SRPK1, LAMC3, HOMER2, SLIT2, ULK1, CXCL12, TSC2, YES1, NLK, CAPN2, KLF4, RNASEL, RPS6KA6, PPP2CA, ACSL3, SESN2, KLF3, ATP2A2, ITGB3, BIRC5, CUL7, AKT3, EP300, PSMC1, FRS2, OS9, PRICKLE1, ALDH7A1, SEPTIN3, WNT5A, TEAD1, MEN1, PPP3R1, NPAS2, H3C15, ESPL1, PAPOLA, GTF2E1, YWHAB, LYL1, MCM6, ST6GALNAC6, KMT2B, CBL, POLR3D, EIF4EBP1, TNFSF10, DEGS1, SP1, ETV1, RAB11A, SGPL1, BCL6, STK11, PER1, CXCL8, INPP5D, PPP1R3B, MAPK13, UBE2E1, TFG, RORC, NCOA1, EFNA1, ATF4, CRLS1, SKIL, FXR1, ETS2, GALNT7, ANAPC13, FZD6, EPAS1, PGAP1, DDOST, PFKP, PFKFB2, ARHGEF7, SMAD3, PPP1R12B, REST, CDC20, SESN3, XPOT, PIK3R3, AKT2, TRIP10, POLR3A, CDC25B, SMAD5, JUN, CCNB1, HSPB2, GNA12, DUSP16, CERS6, NDUFV3, PFKM, LIF, COL4A2, PREB, FARP2, UBE4B, RDX, COL3A1, HLA-DPA1, EIF4A3, AMOT, ATP5F1B, MAD2L1, PTPN1, ECHS1, UBB, SOCS7, MAP3K2, MAP3K5, SIRT1, EI24, DNAH1, GNB1, ARPC5, UBE2Z, NFATC3, ATP6AP1, SGPP1, ARHGAP10, ERO1A, ESR1, CDK6, GNAI3, HSD17B2, PABPN1, EIF2AK1, PRKAA1, RICTOR, MTHFD1, EFNA3, BCAR1, FRMD6, UBE4A, MCL1, ATP5PO, KDM6A, SCD, UBE2W, NCOR2, CSNK1A1, MED13, NPLOC4, SEMA4B, TMPRSS2, POLR2D, FLI1, JAK1, NRP1, PIK3R1, IRS1, LTBR, CRKL, VAC14, UBR4, HERC2, CCNG2, ZMAT3, XPO1, EIF4G2, TLR4, IFNAR1, CALR, CYC1, GYS1, CAMK2D, RBSN, HTT, UQCRQ, SH2B3, CRK, BMP5, UBE2C, PLXNA1, SMAD7, BCL2, PIK3CA, IRAK2, IRAK1, MAP2K4, TG, CLTB, GALNT1, KCNJ6, CASP8, SYMPK, ITGB1, H3C12, DLG1, SSH1, UBE2G2, FLNA, PKN2, PYCR2, CREB3L2, UQCRC2, PRICKLE2, STAT3, UQCRH, PIAS2, FASN, LIMK2, CLOCK, SESN1, APAF1, PIK3R2, CSNK1D, GNA13, E2F5, SEMA7A, ARHGEF12, EZR, CPSF6, DAPK3, NOTCH2, H4C8, PHLPP2, ITGAV, BAMBI, RNPS1, CCNE2, ATP1B1, SMAD4, RPS6KA3, GTF2B, UBQLN1, PTGS2, CD40LG, MSH6, DPYSL2, EGLN3, FOXO1, CSNK1E, SOCS6, SEMA4C, ATF3, PPP2R2B, EGR1, CPEB4, EEF2, PABPC4, SDC2, PIK3CD, SH3GLB1, SMG7, MED12, TPM1, KMT5C, VCL, WASL, RAPGEF1, DNAJB11, FZD3, NDC1, RBL2, IRF9, TBX3, PABPC1, ROCK2, DUSP2, ARPC2, KLC1, PTPRJ, H3C4, SEPTIN9, KAT2B, COL4A5, MAPK3, ORC2, PRLR, IGF1R, GRB2, SERPINE1, GOLPH3, FGF5, CALM1, STAT1, PPP1R12A, CREB5, DNM2, TRIM32, MYC, CSF1, PBX1, GBF1, CAV1, PPP1CA, PRKACA, CASP10, MKNK2, HSP90B1, NUP214, RRAGD, RPS6KA5, ITGB8, TYK2, RCHY1, ETF1, JARID2, RPN2, FZD2, PTK2, ASH1L, HIF1A, PIP4K2C, SMAD6, THBS2, IFNAR2, CYTH1, GSK3B, MYL12A, RAP1A, ELMO2, ALDH9A1, HOXA9, SETD1A, MET, CYFIP2, FADD, BIRC2, SLC16A2, ROBO1, ACTB, YWHAG, SEL1L, RPS6KA2, CD2AP, WNT9A, XIAP, ACTN4, LTBP1, ARHGAP5, DOT1L, CCND2, YWHAZ, SLK, SSX2IP, MTOR, SOCS5, HMGA2, ARPC1B, H4C16, CDK1, MDM2, MAX, COL1A1, RASA1, PIAS4, SLC2A1, H3C2, PPP2R5E, COL4A3, CD80, VEGFA, CUL1, CREBBP, UBE2J1, ARPC1A, YOD1, CD81, EPHB4, RAC1, SGMS2, EEA1, VAV3, PABPC3, TJP1, FAS, KMT2C, PRKAA2, MAPK8, PLK1, ADCY7, CSTF2, GRK6, JMJD1C, CDC23, SMAD2, COL27A1, SLC5A5, NRAS, PIP4K2A, ETS1, TBPL1, MMP9, HSP90AA1, LAMC2, KAT2A, KMT2A, L1CAM, PTPN6, MYH10, CCNB2, SEPTIN11, H3C13, MED14, MAPK9, HOXD10, SAE1, IFIT1, NDUFA3, TIMP3, SMAP1, HSPA1B, NCOR1, BIRC3, CANX, UBE3C, RAB14, EIF3E, BCL2A1, E2F3, EHMT2, USP7, NUP58, SOD2, RORA, EHD4, CTBP1, H2BC13, KSR1, CDKN1B, FKBP4, HSPG2, NECTIN2, NUP160, LATS1, SHISA5, PRKAR2B, KMT5B, VPS25, DROSHA, NUP42, PRKAB2, GNAI2, ATP1B3, FBXW7, RUNX1, PXN, ATR, TLN1, ABL1, RBL1, WEE1, SOS2, NCKAP1, EPHA4, SEPTIN8, POLE, ITPR2, RCAN1, KMT2D, UBE2D3, TGFBR1, TSC1, FZD4, PPP2R5A, SRSF1, EFNB2, GLI2, PTEN, H3C14, BTRC, HLA-A, MBTPS2, CAV2, AFF1, BDKRB2, GNG12, POLE3, NCOA3, DUSP10, AKT1, ARF1, SLC25A5, HDAC2, CHKA, PAK2, BCAT2, UBE2A, PPP2R5C, YWHAQ, PRKACB, RAP1B, CUL3, PLPP1, PAPOLG, ARHGAP35, SOCS1, CSNK2A1, LPAR1, CALM3, VPS36, PKMYT1, PARD3, DDX3X, CCNE1, CLTC, CCNT2, PRKAG1, CISH, TFRC, PBX3, BCL2L11, LAMA3, LLGL1, CDKN1A, LIMD1, TCF7L2, UBE2B, BMP2, RPS6KB2, CCND3, IRF3, SSH2, PAX3, STRAP, CDKN2C, PRKX, CKAP4, CRTC2, IL6R, PDCD4, PRNP, THRA, E2F4, ANAPC11, CCNG1, AGFG1, SND1, TCF7L1, PPP3CB, ARFGEF1, GNAS, SEMA6A, MDM4, MAP4K3, IRS2, UQCR10, CCN2, GART, GABBR1, PSMD11, FLNB, PDPK1, RNF41, H4C11, IRF1, SETD7, H4C3, DERL1, REL, E2F1, POC1B-GALNT4, EIF2S1, CDC27, POLR2A, S1PR1, YWHAE, ALYREF, TLR2, BMPR2, MAP3K7, SLC44A1, GNAQ, CUL5, PARVB, NUDT21, PTTG1, KIDINS220, EGFR, NLGN1, RABEP1, MOB1B, PMAIP1, SEC24A, DUSP1, SLC16A10, PSMD12, RRM2, CHD4, GSPT1, PABPC4L, ATF2, ARPC4, ORAI1, TP53INP1, EHHADH, PRKCSH, PPP2R1A, STAMBP, EHMT1, RAN, DUSP4, TNFRSF10B, ADRB2, PSMD3, UBE2S, HERC1, EGLN2, AJUBA, HLA-C, RB1, SEMA6D, BRCA2, DDX5, SEC63, DDX39B, NFKB1, INSR, GRK2, CDK2, PRKCE, CPSF1, GIT2, POLR2E, EDEM2, CRY1, RASA2, SCD5, ACTG1, SUV39H2, CRY2, RBPJ, FLNC, IGFBP3, PRKDC, YAP1, RORB, SPINT1, H2BC5, ZFYVE9, GAB1, ERBB4, CSTF3, DYNC1H1, PPIF, NSD2, KLHL9, MYBL1, CASP3, AP2A1, GABRB3, ATP1A1, PCGF2, NUP210, ENAH, MCM3, HDAC10, CDC25A, AURKA, PPP2R2A, DUSP7, SIN3A, DNAJA2, NR4A1, MAP3K1, PLK2, WASF2, PDGFB, BRAF, HUWE1, COL4A1, SEC24C, VPS37B, PHLPP1, BMP8B, ZFHX3, PLCB4, VANGL1, SH2B1, LRP6, PSMC4, LYN, IRF7, ATP6V1H, TPR, TAOK1, HSPA8, PFN2, LDLR, RHOA, FER, UTY, LDB1, COL1A2, RASSF5, TCF3, EPHA7, FGFR1, TAB2, MMP2, APPL1, CCR5, RAB4A, MYCN, MLH1, HSPA1A, ITGB2, FBXL3, SGO1, SETD1B, ELK4, DUSP6, STK4, TBK1, WDR82, PCGF5, TRRAP, DUSP5, EIF2AK4, PCYT1A, MED13L, DNM3, THBS1, COL5A1, MSI2, DIAPH1, CAB39, ATP2B1, STAT5B, SLC38A1, NSD1, PLCB3, SLC22A3, SPP1, LIMK1, CHD8, KRAS, VHL, SMC1A, VAV2, UBE2Q2, MED17, COX8A
